Paper: PMC3084626
Source: Rummagene, which extracts columns of genes from supplementary tables. Genes are given as human symbols even where the study used another organism, and not in the table's order.

Column: v1.xml-Table_1-Unnamed_0
Genes (9): FGF1, MMP13, MMP2, MMP9, SERPINB2, SERPINE1, SERPINE2, TIMP1, TIMP3
